Paper: PMC11040978 (part 2 of 2)
Source: Rummagene, which extracts columns of genes from supplementary tables. Genes are given as human symbols even where the study used another organism, and not in the table's order.

Column: 40246_2024_571_MOESM1_ESM.xlsx-Table_S12-Unnamed_3
Genes (994): A1BG, ABCA12, ABCA3, ABI3BP, ACKR2, ACKR4, ACKR5, ACRBP, ACTN2, ACTN4, ACVR1C, ADA2, ADAM23, ADAMDEC1, ADAMTS16, ADAMTSL4, ADGRE2, ADGRE3, AGGF1, AGR2, AGRP, AGT, AHSG, AIMP1, ALCAM, ALDH16A1, ALDH1L1, ALDH1L2, ALDOA, ALPP, AMBP, AMELX, AMELY, AMHR2, AMOT, ANGPTL1, ANGPTL2, ANGPTL7, APCS, APLN, APLP1, APOA2, AQP4, ARSG, ART1, ART4, ARTN, ASIP, ASPN, ATG4C, ATP1B1, ATP1B2, ATP1B3, ATP2C1, ATP2C2, ATRAID, ATRN, AVP, AZGP1, AZU1, B2M, BAMBI, BCAN, BMP15, BMP5, BMP7, BMP8B, BMPER, BOLA3, BPHL, BPIFA2, BPIFB1, BPIFB2, BPIFB6, BPNT1, BRPF3, BST2, BTN3A1, BTNL8, BUB1, BUB1B, C16orf89, C1QC, C1QL1, C1QL2, C1RL, C5AR2, C7, C8A, C8B, CA10, CA11, CACNA2D3, CACNA2D4, CACNB1, CACNG1, CACNG2, CACNG4, CACNG5, CACNG6, CACNG7, CACNG8, CALU, CAMKV, CAMP, CARTPT, CATSPER2, CATSPER3, CBLN1, CBLN4, CCL1, CCL16, CCL17, CCL22, CCL23, CCL24, CCL25, CCL28, CCL4, CCL8, CCN1, CCN6, CCRL2, CD101, CD109, CD1A, CD1B, CD1C, CD1D, CD1E, CD207, CD209, CD300A, CD300C, CD320, CD3D, CD3G, CD59, CD72, CD79A, CD81, CD84, CDCP1, CDK12, CDK20, CEACAM1, CEACAM8, CELSR1, CELSR2, CER1, CES3, CES4A, CES5A, CFC1, CFP, CGA, CGB2, CGREF1, CHADL, CHGA, CHI3L2, CHRDL2, CHRFAM7A, CHRNA10, CILP, CLCN3, CLCN4, CLCN5, CLEC10A, CLEC11A, CLEC3A, CLEC3B, CLEC4M, CLPS, CLSTN1, CLUL1, CNDP1, CNGA3, CNGA4, CNGB1, CNGB3, CNMD, CNTFR, CNTNAP3, COCH, COL10A1, COL12A1, COL16A1, COL19A1, COL21A1, COL22A1, COL3A1, COL5A3, COL6A2, COL6A5, COL7A1, COL9A1, COL9A2, COMP, COPA, CPA2, CPA4, CPA5, CPA6, CPXM2, CPZ, CREG1, CRH, CRHBP, CRHR2, CRISP1, CRISP2, CRISP3, CRTAM, CRTAP, CSN1S1, CSN2, CSN3, CSPG5, CST1, CST4, CST7, CST8, CTBS, CTHRC1, CXADR, CXCL1, CXCL11, CXCL13, CXCL14, CXCL6, CXCR6, CYB5D2, CYP2U1, CYP2W1, CYP4A22, CYP4F22, CYP4V2, CYSLTR2, CYTL1, DCN, DCT, DEFA5, DEFB1, DEFB118, DEFB4A, DERL1, DKK4, DMP1, DNAJB11, DPEP3, DPP6, DSPP, DST, EBI3, ECM1, ECM2, ECRG4, EDN1, EDN2, EDN3, EFNB1, ELN, EMC10, EMILIN1, ENAM, ENC1, ENDOU, ENHO, ENOX2, ENPP5, ENPP6, ENTPD1, EPX, EPYC, ERBIN, ERN2, ESM1, ETNPPL, F11R, F2RL3, FAM20A, FASLG, FAT1, FAT3, FBLN7, FBN3, FCAMR, FCGBP, FCGR3B, FCN1, FCN2, FCN3, FCRL4, FCRLA, FGF19, FGF20, FGF22, FGF23, FGF6, FGF8, FGFBP1, FGL2, FKBP10, FKBP11, FKBP15, FKBP3, FKBP6, FKBP7, FKBP8, FKBP9, FLRT1, FMOD, FNDC5, FOLR2, FOLR3, FSHB, FST, FSTL1, FSTL3, FXYD2, FZD3, GABRE, GABRP, GABRQ, GAL, GALNT1, GDF1, GDF10, GDF11, GDF2, GDF6, GDF9, GDNF, GFM1, GFM2, GFRA4, GGT5, GGT6, GGT7, GGTLC1, GGTLC2, GHRH, GJB1, GLRB, GNLY, GNPTG, GNRH1, GNRH2, GNS, GP9, GPC1, GPC4, GPHA2, GPI, GPR101, GPR12, GPR146, GPR15, GPR153, GPR161, GPR174, GPR176, GPR18, GPR183, GPR22, GPR25, GPR26, GPR27, GPR31, GPR32, GPR34, GPR37, GPR37L1, GPR42, GPR45, GPR6, GPR61, GPR63, GPR65, GPR68, GPR75, GPR78, GPR82, GPR83, GPR84, GPR85, GPR87, GRID2, GRK3, GRP, GRPR, GUCA2B, GUCY2D, GUCY2F, GUSB, GYPA, GYPC, GZMA, GZMK, H3-3A, H3-3B, H6PD, HABP2, HABP4, HAPLN2, HCN2, HCN3, HCRT, HEBP1, HEPH, HILPDA, HMCN1, HMGB2, HMMR, HNF4G, HPX, HRC, HSD3B7, HSPD1, HSPG2, HSPH1, HTN1, HTRA3, HTRA4, HYOU1, ICAM2, IFNA16, IFNA21, IFNB1, IGFBP7, IGSF11, IK, IL12RB2, IL13RA1, IL13RA2, IL17C, IL17RB, IL17RC, IL17RE, IL18BP, IL1RAPL1, IL20RA, IL2RG, IL31RA, IL34, IL36R, IL4I1, IL9R, ILK, IMPG1, IMPG2, INHA, INSL5, IRAK2, ISLR2, ITGA10, ITGB4, ITGB8, ITIH6, ITM2B, ITPR2, ITPR3, IVNS1ABP, JAM3, JCHAIN, JMJD7-PLA2G4B, KAZALD1, KBTBD2, KBTBD6, KBTBD7, KBTBD8, KCNA1, KCNA10, KCNA6, KCNA7, KCNB1, KCNC1, KCNC2, KCNC3, KCNC4, KCND1, KCND3, KCNF1, KCNG1, KCNG3, KCNG4, KCNH1, KCNH3, KCNH4, KCNH5, KCNJ13, KCNJ3, KCNJ4, KCNK13, KCNK15, KCNK16, KCNK17, KCNK5, KCNK6, KCNS1, KCNS2, KCNS3, KCNT1, KCNV1, KCNV2, KDM1B, KDSR, KIRREL2, KL, KLHL1, KLHL10, KLHL12, KLHL18, KLHL2, KLHL20, KLHL21, KLHL22, KLHL24, KLHL26, KLHL29, KLHL3, KLHL30, KLHL35, KLHL36, KLHL4, KLHL40, KLHL5, KLHL6, KLHL7, KLHL8, KLK10, KLK11, KLK13, KLK14, KLK7, KLK8, KLRB1, KLRD1, LAG3, LAIR1, LAIR2, LALBA, LCN2, LEAP2, LEFTY2, LGALS1, LGALS3BP, LGALS8, LGALS9, LGI1, LGMN, LGR5, LGR6, LHB, LILRA1, LILRB1, LIPH, LMAN1, LMCD1, LMTK2, LMTK3, LOC102724197, LOX, LOXL2, LOXL3, LPAR4, LPAR6, LPO, LRG1, LRIG3, LRRC17, LRRC4, LRRC4B, LRRC4C, LRRK1, LTBP4, LY6D, LY75, LY96, LYG1, LYPD5, LYZ, LYZL1, LYZL6, MAMDC2, MANF, MAPK4, MAS1, MASP1, MAST2, MAST4, MASTL, MATN1, MCOLN1, MCOLN2, MELTF, MEP1A, MEP1B, MFAP1, MFAP4, MGP, MLKL, MMP11, MMP19, MMP21, MMP28, MOK, MOS, MRC1, MSR1, MTCL2, MUC17, MUC4, MUC5B, MUCL1, MYDGF, MYOC, NAGLU, NAXE, NBL1, NDP, NECTIN1, NEK10, NEK8, NENF, NETO2, NLGN1, NLGN2, NLGN4X, NLGN4Y, NMUR1, NMUR2, NODAL, NOTCH3, NPBWR2, NPR2, NPTN, NPTX2, NPVF, NPY, NR0B1, NR0B2, NR2C1, NR2E1, NR4A3, NR6A1, NRBP1, NRG2, NRK, NSDHL, NTN3, NTS, NUCB1, NUP210, OBP2A, OBSCN, ODAM, OGN, OLFM3, OLFM4, OLFML3, OMD, OMG, OPN1LW, OPN1MW, OPN1MW2, OPN1SW, OPN3, OPN4, OPN5, OPRPN, OR10A5, OR13J1, OR1A1, OR1J1, OR1L8, OR1M1, OR4D1, OR4D9, OR4K15, OR51E2, OR7G1, OR7G2, OR8B12, OSM, OTOA, OTOP1, OTOR, OVGP1, OXGR1, OXT, P2RX5, P2RX6, P2RY10, P3H1, P4HA1, PAEP, PAMR1, PARM1, PCDHB10, PCSK1N, PCYOX1, PDE6B, PDE6D, PDE6H, PDGFRL, PDIA3, PF4V1, PGC, PGLYRP2, PGLYRP3, PGLYRP4, PI15, PI3, PIGK, PIGR, PINK1, PIP, PKD2L2, PKN3, PLA2G12B, PLA2G3, PLAC1, PLBD2, PLIN2, PLP1, PLSCR2, PLXNC1, PNCK, PNOC, PODNL1, POSTN, PPIL2, PPIL4, PPT1, PPWD1, PRADC1, PRAP1, PRDX4, PRG4, PRH2, PRKACG, PRKCSH, PRLHR, PROK2, PROKR2, PRR4, PRRT3, PRSS12, PRSS27, PRSS33, PRSS54, PSKH2, PSMA1, PSMA2, PSMA3, PSMA4, PSMA5, PSMA6, PSMA7, PSMA8, PSMB3, PSMB4, PSMB6, PSMB7, PSPN, PTH, PTH2, PTK7, PTN, PTPRN, PTPRZ1, PTX3, PXDNL, QSOX1, RAMP2, RAMP3, RBMX, RBP3, REG1A, REG1B, REG3A, REG3G, REG4, RELT, RETNLB, RGR, RHAG, RHO, RIPK3, RLN1, RLN2, RNASE2, RNASE3, RNASE7, ROR2, RRM2B, RS1, RSPO1, RSPO2, RSPO4, RTN3, RXFP2, RYK, S100A12, S100A8, S100A9, SAMD1, SARAF, SCGB1D1, SCGB1D2, SCGB2A1, SCGB3A1, SCN2B, SCN3B, SCRG1, SCUBE3, SCYL2, SDC2, SDF2, SECTM1, SEMA3D, SEMA3E, SEMA6B, SEMG1, SEMG2, SERPINB1, SERPINB12, SERPINB3, SERPINB6, SERPINB7, SERPINB8, SERPINB9, SERPIND1, SERPINE2, SERPINI1, SERPINI2, SFRP5, SFTPA1, SFTPB, SIGLEC1, SIGLEC10, SIGLEC11, SIGLEC7, SIGLEC8, SLC12A6, SLC12A7, SLC12A9, SLC24A1, SLC39A5, SLC39A6, SLC3A2, SLC41A2, SLC44A1, SLC4A3, SLC6A12, SLC6A14, SLC6A15, SLC6A16, SLC6A18, SLC6A20, SLPI, SLURP1, SMC3, SMPD1, SMPDL3A, SMPDL3B, SMR3A, SMR3B, SNAP29, SPACA3, SPACA5, SPACA5B, SPAG11B, SPAM1, SPARC, SPARCL1, SPEG, SPINK2, SPINK5, SPINT4, SPOCK1, SPON2, SPP2, SPX, SRGN, SRPX2, STATH, STX1A, STYK1, SVOP, SVOPL, TAAR2, TAAR5, TAAR6, TAAR8, TAC3, TAFA4, TAS1R3, TAS2R16, TECTA, TECTB, TEX101, TEX14, TGFBI, THBS4, THNSL2, THSD1, THY1, TIMP1, TIMP3, TIMP4, TINAGL1, TLL1, TLN1, TLR2, TLR3, TM2D1, TM4SF1, TMED1, TMEM123, TMEM25, TMIGD2, TMPRSS11E, TNFRSF1B, TNFSF8, TOR2A, TPCN2, TPP1, TPSD1, TRH, TRIB3, TRIO, TRPC3, TRPC6, TRPC7, TRPM2, TRPM3, TRPM4, TRPM5, TRPV5, TRPV6, TSHB, TSPAN7, TSSK3, TSSK4, TTBK1, TTBK2, TUBA1A, TUBA1C, TUBA3D, TUBA3E, TUBA4A, TUBD1, TUBE1, TUBG1, TUBG2, TUFT1, TULP2, TULP3, TXNDC12, UCMA, UCN, UCN2, UGGT1, UHMK1, ULK4, UPK3A, VAMP7, VAMP8, VASH1, VASN, VCL, VEGFC, VEGFD, VIP, VPREB1, VSIG4, VWA2, WNK2, WNK4, WNT1, WNT10B, WNT2B, WNT3A, WNT8B, WNT9A, XCL1, XCL2, XYLT1, YBX1, ZP1, ZP2

Column: 40246_2024_571_MOESM1_ESM.xlsx-Table_S12-Unnamed_4
Genes (420): A2M, AADACL2, ABCA13, ADAM32, ADGRG1, ADGRG3, AGR3, ALOX12B, ALOX15B, ALOXE3, AMBN, AMTN, ANG, ANOS1, ANXA2, APOD, APOO, ARSI, ASIC5, ATP2A2, ATP6AP2, BGLAP, BGN, BPIFA1, BPIFB3, BPIFB4, BTC, BTLA, BTN3A2, C1QA, C1QB, C1QTNF8, C1QTNF9, C4B, C6orf120, CACNA1E, CACNB4, CATSPER1, CATSPER4, CCL13, CCL14, CCL3L1, CCL3L3, CCL4L1, CCL4L2, CCR10, CD163, CD163L1, CD164L2, CD177, CD300E, CD300LB, CD300LD, CD302, CD47, CD7, CDH5, CDK10, CDKL4, CDNF, CGB5, CGB7, CGB8, CKLF, CLCF1, CLCNKB, CLEC4C, CLPSL2, CMKLR2, CNGA1, CNGA2, CNP, CNTN2, COL14A1, COL15A1, COL4A5, COL4A6, COL5A2, COL6A6, COLQ, CORT, CPN2, CSPG4, CST6, CXCL17, CYP21A2, CYP4X1, DAG1, DAND5, DDOST, DEAF1, DEFB103A, DEFB103B, DEFB104A, DEFB104B, DEFB105A, DEFB105B, DEFB106A, DEFB106B, DEFB107A, DEFB107B, DEFB108B, DEFB110, DEFB112, DEFB113, DEFB114, DEFB115, DEFB116, DGCR6, DIO3, DMBT1, DPP10, EFNA4, EGFL6, EHMT1, EMID1, EMILIN3, ENPP7, ERO1A, EVI2B, FAM20C, FAT4, FDCSP, FFAR3, FGFBP3, FIBIN, FJX1, FLRT2, FPR3, FREM3, FZD4, GABRD, GABRR3, GALP, GALR2, GAN, GANC, GAS6, GDF3, GGTLC3, GLIPR1L1, GP1BB, GP5, GPC2, GPIHBP1, GPR132, GPR135, GPR139, GPR141, GPR148, GPR149, GPR150, GPR151, GPR152, GPR160, GPR162, GPR171, GPR173, GPR19, GPR20, GPR21, GPR3, GPR33, GPR39, GPR4, GPR52, GPR62, GPR88, GPRC6A, GPX5, GRID1, GUCA2A, GYPB, GYPE, GZMM, H3C10, H3C11, H3C12, H3C13, H3C14, H3C15, H4C11, H4C12, H4C13, H4C14, H4C15, H4C16, HCAR1, HEPHL1, HEXA, HTN3, IFIT1, IFNA14, IFNA17, IFNW1, IGFL1, IGFL3, IGIP, IGLL5, IL10RB, IL1RAPL2, IL20RB, IL40, ISG15, KBTBD11, KBTBD12, KCNA2, KCNA4, KCNG2, KCNH8, KCNJ14, KCNK12, KCNK4, KCNK7, KCNU1, KEL, KIR3DL3, KLHL15, KLHL17, KLHL23, KLHL25, KLHL27, KLHL28, KLHL32, KLHL33, KLHL38, KLHL9, KLK12, KLK9, L1CAM, LCN8, LCTL, LEFTY1, LEP, LGALS7, LGALS7B, LGR4, LILRA2, LILRB4, LINGO2, LIPI, LRIT2, LRRC55, LRRN1, LRRN3, LRRTM3, LRTOMT, LYG2, MAS1L, MFAP5, MMRN2, MRGPRD, MRGPRE, MRGPRF, MRGPRG, MRGPRX2, MRGPRX3, MRGPRX4, MSMP, MUC13, MUC2, MUC6, NAGA, NDNF, NECTIN3, NELL2, NLGN3, NMB, NMS, NOTUM, NPB, NPS, NPY4R, NR2F1, NR2F2, NTF3, NUP62, NXPH3, NYX, OCLN, OLFML1, OLFML2A, OLR1, OR10K2, OR10P1, OR11A1, OR14J1, OR1C1, OR1D2, OR1J2, OR2B11, OR2H1, OR2H2, OR2T10, OR2T29, OR2T3, OR2T34, OR2T5, OR2V2, OR4A16, OR4C16, OR4F17, OR4F5, OR4K17, OR4K5, OR51C1, OR51E1, OR52B2, OR52M1, OR5AS1, OR8H3, OTOG, OTOL1, OTOS, OVCH1, P2RY13, P2RY14, P2RY4, P2RY8, PATE2, PATE4, PDE6G, PDGFA, PDIK1L, PEAK1, PIK3R4, PLGLB1, PLSCR1, PMCH, PNLIPRP3, POTEI, PPIL6, PRB3, PRB4, PRF1, PRH1, PROS1, PRR29, PRTN3, PSG1, PSG2, PSMB10, PSMB9, QRFPR, RAET1G, RESP18, RNASE13, RNASE4, RNASE8, ROR1, RORB, RPS6KL1, RTN4RL1, RXFP3, RXFP4, S100A13, SBK2, SDR42E1, SDR42E2, SELENOP, SEMA4B, SERPINA11, SERPINB10, SERPINB11, SERPINB13, SERPINB2, SERPINB4, SERPINB5, SERPINE3, SFN, SFTPA2, SHISA2, SIGLEC12, SLC22A24, SLC22A25, SLC22A31, SLC29A3, SLC6A17, SLC6A19, SLITRK4, SPAG11A, SPINK6, SPINK9, SPN, STK40, STKLD1, SYT15, TAAR9, TAC4, TAFA1, TAS1R1, THBD, THBS2, TLR1, TLR10, TLR5, TLR6, TMEM9B, TMPRSS2, TNFRSF10C, TNFRSF10D, TPCN1, TSPEAR, TSSK6, TUBA3C, TUBA8, TUBAL3, UCN3, UQCC3, UTP11, VIT, VKORC1L1, VN1R1, VN1R2, VWA1, VWC2, WFIKKN2, XCR1, ZACN, ZG16

Column: 40246_2024_571_MOESM1_ESM.xlsx-Table_S13-Unnamed_1; 40246_2024_571_MOESM1_ESM.xlsx-Table_S13-Unnamed_3; 40246_2024_571_MOESM1_ESM.xlsx-Table_S14-Unnamed_1
Genes (10): APOBEC3A, BMP2, CASP8, CASP9, CDK10, GPX1, NEK10, NRG1, OPRL1, THBS3

Column: 40246_2024_571_MOESM1_ESM.xlsx-Table_S15-Unnamed_1
Genes (14): CLPTM1L, DRC4, EEFSEC, GPX1, IRX4, LY6K, MRPS30, PDCD6IP, PSCA, SMAD3, SPATA2L, THBS3, THEM6, TPCN2

Column: 40246_2024_571_MOESM1_ESM.xlsx-Table_S16-Table_S16_The_information_of_enrichment_analysis_for_candidate_genes
Genes (107): AAGAB, AMT, APOBEC3A, APOBEC3B, ATG4B, ATP13A1, BAIAP2L2, BHLHA15, CASP8, CBX6, CDH16, CDK10, CFAP44, CHKB, CHMP1A, CHMP2B, CHST11, CLMN, CLPTM1L, CPNE7, CREB3L4, CRLF3, DBNDD1, DCST2, DEF8, DPEP1, DRC4, EEFSEC, EIF4B, FANCA, FIBP, FLACC1, FRMPD1, GEMIN4, GREM1, GSTM1, GSTM2, HDLBP, HEG1, HLA-DRB5, HOXB2, HSD17B1, IGFBP3, IREB2, IRF5, IRX4, LY6K, MAEA, MAFF, MARCHF11, MAU2, MDH1, MIA, MMP7, MPHOSPH6, MRPS30, MSMB, MST1, MTAP, MUC1, NCAN, NCOA4, NICN1, NKX3-1, NRG1, OPRL1, PDCD6IP, PGD, PPP1R14A, PSCA, PSMA4, PTGR1, QRICH1, RCCD1, RTEL1, RUVBL1, S100A5, SHROOM1, SIDT1, SKIC8, SLC39A1, SLC4A7, SLK, SMAD3, SPATA2L, SPATA33, SPG7, SPINT2, SPIRE2, SPON2, SYK, SYNJ2, TET2, TGFB2, THBS3, THEM6, TNNT3, TPCN2, TPM3, TRMO, VPS9D1, WASHC2C, WDPCP, XPA, ZNF276, ZNF682, ZNF778
